Paper: PMC9198900
Gene lists read by software from the paper's tables and supplementary files (Rummagene). Names were converted to human gene symbols, whatever the organism studied; row order is not kept.

Column: Table1.DOCX-0-SERUM; Table1.DOCX-0-EAT-SECRETOME
Caption: Click here for additional data file
Genes (15): CCL2 IL9 VEGFA IL15 IL6 IL5 IL10 CXCL10 IL7 IL2 CCL5 IL17A IL1RN IL13 IL4
